Paper: PMC12111259
Gene lists read by software from the paper's tables and supplementary files (Rummagene). Names were converted to human gene symbols, whatever the organism studied; row order is not kept.

Column: genes-16-00498.nxml-Table_3-m6A_Regulators
Genes (5): IGF2BP2 METTL3 RBM15 WTAP YTHDF1

Column: genes-16-00498.nxml-Table_4-m6A_Regulators
Genes (5): ALKBH5 FTO METTL14 METTL3 RBM15

Column: genes-16-00498.nxml-Table_4-m6A_Readers
Genes (6): IGF2BP2 IGF2BP3 YTHDC1 YTHDC2 YTHDF1 YTHDF3
